Source: Rummagene, which extracts columns of genes from supplementary tables. Genes are given as human symbols even where the study used another organism, and not in the table's order.

Genes (223): ABCG2, ABLIM1, ACYP2, ADAMTSL1, ADRA1A, ANGPT1, ANKRD1, ANXA1, AP3B1, ATF4, ATF6, ATF7IP, ATP6V1A, ATP9B, BCAR1, BCL9, BMP5, BMPR1A, BMX, BTG1, C1orf21, CACNA2D1, CAPZA2, CASP10, CAVIN3, CD99L2, CDC50A, CDH2, CDK17, CDK6, CDKAL1, CDS2, CDX1, CDYL, CETN3, CFDP1, CHEK1, CHRNA1, CHST4, CIT, CLDN1, CLIC4, CLSPN, CNMD, CNOT10, COL21A1, COPE, CPB1, CSMD3, CXCL5, DARS1, DGKB, DLGAP1, DMD, DMRT1, DSG2, DTNA, EHD4, EPHA7, FAM204A, FBLN1, FBXO40, FHIT, FOXB1, FRS2, FSTL5, GALK2, GDF3, GK2, GLG1, GLI3, GNA14, GNG10, GPC6, GPHN, GRID2, HAT1, HAUS2, HBS1L, HDAC9, HDLBP, HHEX, HMG20A, HNRNPH3, HOXD11, HOXD12, HOXD13, HSD17B12, HSFY2, IFIH1, IL1RAPL1, IL22RA2, ITGB1, ITGB3BP, KCNMB4, KCNN2, KCNN3, KDM3A, KIF11, KIF15, KLF7, KLHDC1, KNTC1, KRTAP19-6, LARGE1, LPCAT3, LRP2, LRRTM3, MAMDC2, MAPK8, MAPRE2, MCC, MCM10, MCM6, ME3, MEF2A, MEIS1, MEX3C, MMS22L, MOV10, MRO, MRPL47, MSH2, MTMR1, NAP1L2, NDUFB5, NELL1, NFKBIZ, NKX2-3, NOP16, NPAS3, NPSR1, NR2F1, NR2F2, NUSAP1, OIP5, ONECUT2, OSBPL1A, OTUB1, PARD3, PARG, PASK, PBLD, PBX1, PCDH12, PCDHB1, PCDHGA1, PCNA, PEX2, PHF21A, PHTF2, PIAS1, PKIB, PKIG, PLXNA2, PNMA1, POLR3G, PPM1B, PPP1R12B, PPP2R3A, PPP2R3C, PRKAR1A, PSMA3, PSMD4, PTPN3, RAB38, RASA1, RELCH, RIC8B, RNF2, RPP30, RPS6KA6, RUNX1T1, SAV1, SDCCAG8, SEMA3A, SESTD1, SGMS1, SHC3, SLC24A3, SLC44A1, SLC9A9, SMG7, SNAPC1, SNRPE, SOCS4, SORT1, SOX5, SPAG17, SPATA31E1, SPRY1, SRSF11, SYNPR, TBC1D22B, TBXT, TCF20, TCF21, TCP1, TDRD5, TENT5D, TFAP2D, THRB, TIMM23, TMEM123, TMEM217, TMEM230, TMEM60, TRPM3, TSTD2, TTC21B, UBR5, UNC5C, UXS1, WDFY3, ZCCHC14, ZCCHC7, ZNF226, ZNF227, ZNF300, ZNF565, ZNF624, ZNF646, ZRANB3
Column: FEB4-7-1750-s002.xlsx-Pattern_matching_Human_genome-Gene_name
Caption: patterns have been identified and sorted by the fuzznuc software are shown in Files **S1**  File S1. Sox2 binding patterns matching with human ESC target genes  Click here for additional data file

Paper: PMC5666385
